Paper: PMC7010772
Gene lists read by software from the paper's tables and supplementary files (Rummagene). Names were converted to human gene symbols, whatever the organism studied; row order is not kept.

Column: 41598_2020_59154_MOESM1_ESM.docx-0-A
Caption: cordycepin groups (1.25 μM to 5 μM) spontaneously differentiated (Fig. 1B and Supplementary Fig. **S1A**)  Supplementary information
Genes (9): DDX21, DCP2, SLC5A6, NOLC1, NUP93, RRP1B, HMGA1, E2F8, POLR1B

Column: 41598_2020_59154_MOESM1_ESM.docx-0-C
Caption: cordycepin groups (1.25 μM to 5 μM) spontaneously differentiated (Fig. 1B and Supplementary Fig. **S1A**)  Supplementary information
Genes (20): CDCA5, TRIM24, RNF138, HASPIN, CDC25A, RFC3, CSE1L, SRSF3, OVOL2, MCM4, MCM7, SEMA4D, NUP155, JARID2, FAM169A, ORC1, PARP1, SNRPF, TMPO, FANCD2

Column: 41598_2020_59154_MOESM1_ESM.docx-0-C_1
Caption: cordycepin groups (1.25 μM to 5 μM) spontaneously differentiated (Fig. 1B and Supplementary Fig. **S1A**)  Supplementary information
Genes (20): GMPS, SUPT16H, RFC5, MCM2, CDC20, CAMKV, XPO4, DNA2, FEN1, NUP35, MYCN, HELLS, TLE3, TAF4B, MTHFD1, PTCH1, CENPN, FKBP4, RBM15, UTP18

Column: 41598_2020_59154_MOESM1_ESM.docx-0-C_2
Caption: cordycepin groups (1.25 μM to 5 μM) spontaneously differentiated (Fig. 1B and Supplementary Fig. **S1A**)  Supplementary information
Genes (20): DDX18, RAD54L, PPIL1, DDX11, HEATR1, MCM5, NDC1, C1QBP, RCC1, TET1, RNF44, NAA15, FBL, POU2F1, WDHD1, SIRT1, HNRNPAB, EXO1, PWP2, RUVBL1

Column: 41598_2020_59154_MOESM1_ESM.docx-0-C_3
Caption: cordycepin groups (1.25 μM to 5 μM) spontaneously differentiated (Fig. 1B and Supplementary Fig. **S1A**)  Supplementary information
Genes (20): TSR1, UPF3B, PATZ1, PHC1, WDR33, LMNB1, PPAT, PPP4R3A, ELMO1, CPSF6, SINHCAF, GEMIN5, GLUL, RRAGD, PLEKHA7, WDR3, PPIF, SET, F2RL1, LIN28A

Column: 41598_2020_59154_MOESM1_ESM.docx-0-C_4
Caption: cordycepin groups (1.25 μM to 5 μM) spontaneously differentiated (Fig. 1B and Supplementary Fig. **S1A**)  Supplementary information
Genes (14): SNRPN, WDR12, SNX5, PIM2, DNMT3B, FZD5, IGF2BP1, NR6A1, SEPHS1, PPP1R1A, RCL1, PHF5A, MDN1, WDR74

Column: 41598_2020_59154_MOESM1_ESM.docx-0-E
Caption: cordycepin groups (1.25 μM to 5 μM) spontaneously differentiated (Fig. 1B and Supplementary Fig. **S1A**)  Supplementary information
Genes (20): MSH6, IPO11, PAIP2B, GINS2, PPP1CC, SKP2, POLD1, GTSE1, CDCA7, FKBP5, ILF3, CDT1, PLK1, TACC3, RFWD3, UBE2C, RAPGEF5, HIC2, ZMYND8, WEE1

Column: 41598_2020_59154_MOESM1_ESM.docx-0-E_1
Caption: cordycepin groups (1.25 μM to 5 μM) spontaneously differentiated (Fig. 1B and Supplementary Fig. **S1A**)  Supplementary information
Genes (20): TRMT10C, SNX10, BEX2, SMARCA5, SRSF7, BUB1B, USP10, SRSF1, CHEK2, DEPDC1B, RRM2, RIF1, NUP107, PASK, ASF1A, ABCC4, SPINT1, LYAR, NUP210, CDC6

Column: 41598_2020_59154_MOESM1_ESM.docx-0-E_2
Caption: cordycepin groups (1.25 μM to 5 μM) spontaneously differentiated (Fig. 1B and Supplementary Fig. **S1A**)  Supplementary information
Genes (20): CCNB1, NASP, POU5F1, SSX2IP, ALPL, MYBL2, MAGOH, MCM6, SLC25A13, AGPAT5, F11R, RSL1D1, MATR3, AFDN, CDC7, TFAM, BIRC5, EIF4E, AURKA, EEF1E1

Column: 41598_2020_59154_MOESM1_ESM.docx-0-E_3
Caption: cordycepin groups (1.25 μM to 5 μM) spontaneously differentiated (Fig. 1B and Supplementary Fig. **S1A**)  Supplementary information
Genes (19): HOOK1, PWWP2A, ATP8A1, SLC16A1, SERBP1, DSCC1, FANCI, TPX2, PSIP1, PDCD2L, CDH1, SPAG5, POLE2, SOX13, DTL, EXOSC3, KIF2C, LSR, DKC1

Column: 41598_2020_59154_MOESM1_ESM.docx-0-E_4
Caption: cordycepin groups (1.25 μM to 5 μM) spontaneously differentiated (Fig. 1B and Supplementary Fig. **S1A**)  Supplementary information
Genes (20): HMGB3, EXOSC2, MAD2L1, SNRPD1, SH3GL3, DLGAP5, TERF1, CEP78, EZR, RAB11FIP4, PELI1, CENPU, MSH2, ECT2, SUV39H2, CHEK1, PAICS, NUFIP1, TEX9, OIP5

Column: 41598_2020_59154_MOESM1_ESM.docx-0-E_5
Caption: cordycepin groups (1.25 μM to 5 μM) spontaneously differentiated (Fig. 1B and Supplementary Fig. **S1A**)  Supplementary information
Genes (7): PLCH1, ACVR2B, SLC68A1, CDC25C, ZWILCH, RBM47, NAMPT

Column: 41598_2020_59154_MOESM1_ESM.docx-0-F
Caption: cordycepin groups (1.25 μM to 5 μM) spontaneously differentiated (Fig. 1B and Supplementary Fig. **S1A**)  Supplementary information
Genes (20): MND1, MIX23, HMMR, USP28, CEP70, STRBP, CKS2, CGN, BUB1, TFDP2, GINS1, GCNT2, GCH1, SPC25, CCNB2, FUBP1, CNTNAP2, EPCAM, GRTP1, GPR160

Column: 41598_2020_59154_MOESM1_ESM.docx-0-F_1
Caption: cordycepin groups (1.25 μM to 5 μM) spontaneously differentiated (Fig. 1B and Supplementary Fig. **S1A**)  Supplementary information
Genes (20): CLDN7, PODXL, LAMA1, SORL1, MTF2, SLAIN1, FUT9, E2F5, AP1M2, CXADR, ELOVL7, PRKCZ, ELAVL2, APOE, SMC4, NUSAP1, OCLN, PPL, RHPN2, PACSIN1
